Paper: PMC7131892 (part 8 of 222)
Gene lists read by software from the paper's tables and supplementary files (Rummagene). Names were converted to human gene symbols, whatever the organism studied; row order is not kept.

Column: NIHMS1554664-supplement-Sup_DataSet_5.xlsx-GO_ASD-Unnamed_14
Caption: top of the list by performing an incremental enrichment analysis (Methods, see Supplementary Data 4–**5**)  Supplementary Data 5 Gene ontologies of brain disorder risk genes based on cMAGMA
Genes (232): ABL1, ACTB, ACTR3, ADAM22, ADAM9, ADRA1A, AGK, AGO2, ALKBH1, AP2S1, AQP9, AQR, ASPM, ATF5, ATP1A2, ATXN3, BABAM1, BBS2, BBS7, BEST2, BET1, BID, BIRC3, BRCA1, CACNB1, CACNG4, CBY1, CC2D2A, CCDC124, CCN6, CD48, CD74, CDH17, CDK6, CEMIP, CGB8, CHRD, CHRNA3, CHRNA5, CMTM3, COMT, CPS1, CREB1, CSDE1, CSRNP2, CTTN, DBI, DDX1, DGAT2, DLG4, DNAJC6, DNPEP, DNTT, DTNBP1, EGR2, EIF4G3, ENO1, EPHA5, EPHA8, ERCC1, ERCC3, F11, F7, FBL, FBXW7, FCGR1A, FCGR2B, FERMT2, FGF9, FGFR2, FOXH1, FYN, GAB2, GABRA2, GABRA6, GALR3, GART, GAS6, GATA4, GATA5, GCN1, GFUS, GGA2, GHR, GLRX3, GNAS, GNB1, GORASP1, GPX1, GPX8, GRIA2, GRK4, GSK3B, GTPBP4, GZMA, H2AC20, H2BC18, H2BC21, HDAC4, HELB, HMGN1, HOMER2, HOXD9, HP, HPGD, HS3ST3A1, HYAL2, IFNA16, IFNK, INPP5K, IRAK3, ITCH, ITGA3, KCNN2, KCTD17, KDM3B, KDM4A, KRT17, LDLR, LYZ, MACROH2A2, MADCAM1, MAEA, MAP2, MAP3K2, MAP4, MAPK14, MAPT, MEF2A, MET, METTL2A, MMACHC, MMP3, MNT, MTMR9, MTREX, MYO9B, MYOC, NGB, NGEF, NTSR1, NUB1, OPN4, P2RX7, PAFAH1B1, PCSK5, PDXP, PHLPP2, PLXNA4, PML, PODXL2, POLA2, POLD3, PPARGC1A, PPARGC1B, PPIE, PPP2CB, PROX1, PSEN1, PTPN18, PTPN6, PTPRC, PTTG2, PYGM, QDPR, RAB7A, RAF1, RALA, RALBP1, RARB, REEP5, RHOA, RNF139, RNF20, ROCK2, RORA, RPL5, RPS6KB1, RTKN, RTN3, RTN4R, RUVBL2, SCN3B, SEMA5A, SERAC1, SERPINA1, SEZ6, SEZ6L, SLC17A5, SNAI1, SNRNP40, SNUPN, SNX9, SORBS1, SOX8, SPI1, SPOCK2, SPTB, SSTR4, STAC, STRN, SYNE2, SYT1, SYT10, TAS2R3, TIGAR, TLR4, TMED2, TP53BP1, TRAPPC3, TRIM37, TRIOBP, TUBGCP2, TULP3, TUT4, UBA2, UBE2D3, UBIAD1, UBQLN1, UNC13A, USP19, USP7, UTP20, WDPCP, WIPI1, WNT2, WNT3, YBX1, YOD1, ZC3H7B, ZNF207, ZW10

Column: NIHMS1554664-supplement-Sup_DataSet_5.xlsx-GO_ASD-Unnamed_15
Caption: top of the list by performing an incremental enrichment analysis (Methods, see Supplementary Data 4–**5**)  Supplementary Data 5 Gene ontologies of brain disorder risk genes based on cMAGMA
Genes (225): ABCC2, ABL1, ACADVL, ACR, ACTN2, ADA2, ADCYAP1R1, ADGRB2, ADGRF5, AGTR1, AIPL1, ANO2, APOA1, APOH, APOL1, AQP6, ARPC1B, ATP1A2, ATP1B3, AVP, AXIN1, BCAR1, BID, CACNA1A, CASP8, CBX7, CD40, CD9, CDC42, CGB1, CHRNA10, CHRNB1, CHURC1-FNTB, CITED2, CLK1, CLU, COMT, COX10, CRKL, CRLF1, CYLD, CYP11A1, CYP24A1, DDX1, DHPS, DICER1, DLG1, DMRT3, DNAJA3, DNAJB1, DYNC1I2, EFNA5, ELAVL1, ELOVL5, EPB41L3, EPHB2, FBXW7, FCER1G, FCGR2B, FGFR3, FN1, FNBP1L, FOXH1, FOXM1, FUS, FYN, GABRB2, GABRB3, GART, GATA4, GBF1, GCLM, GFAP, GFI1, GLRX3, GNA11, GOLGA3, GPX1, GRK4, GSK3A, H1-0, H2AC21, H3C15, HBA2, HCK, HES1, HGD, HIVEP3, HMGN1, HOXD10, HS3ST6, HSPB1, IFNK, IFNW1, IGF1, IGFBP2, IL17A, IMPA1, ING3, INPP4A, JPH2, KDM4C, KDM8, KIF26B, KLHL22, KLRD1, KPNA2, LDLR, LEO1, LILRB2, LNPK, LRP1, LRRC15, LSM1, MAD2L2, MAN2B1, MAP2K4, MAP2K5, MAP3K11, MAPK1, MAPK8IP2, MAPT, MKKS, MLXIPL, MTHFR, MTIF2, MTMR2, MTMR4, MUC7, MUL1, MYL3, MYOC, NCALD, NFATC3, NFKB1, NOS1, NR1H3, OGFOD1, OSBPL3, OXER1, P2RX1, PAFAH1B1, PARP16, PARP3, PAX6, PDP1, PEBP1, PELI1, PEPD, PFN1, PGLYRP2, PIK3CB, PIK3CG, PIK3R2, PIN1, PKD1, PKN1, PNPT1, POLE2, POLR2B, POLR2D, POT1, PPCS, PPM1A, PPP1R12A, PRKAR1A, PRKCB, PSEN1, PSMG1, PTPA, PTPN23, PTPRC, PUS7, PYGL, RANGRF, RASAL3, RBX1, RHEB, RHOA, RNF14, ROCK1, RORA, RPH3A, RPL23, RPP40, RPS5, RUVBL1, SCN5A, SDCCAG8, SDHA, SGIP1, SH3GLB1, SHANK1, SIRT2, SLC2A8, SLC2A9, SLC9A1, SMAD3, SMC3, SNX5, SOAT1, SORT1, SOX9, SREBF1, SRI, SRPK1, SSTR4, ST18, STAR, STXBP3, TAS2R4, TBC1D10A, TLR4, TNFRSF9, TRIB2, TRMT13, TUBA3D, TUBG1, TXNDC9, U2AF2, USP2, USP7, WIPF1, WIPI1, YBX2

Column: NIHMS1554664-supplement-Sup_DataSet_5.xlsx-GO_ASD-Unnamed_16
Caption: top of the list by performing an incremental enrichment analysis (Methods, see Supplementary Data 4–**5**)  Supplementary Data 5 Gene ontologies of brain disorder risk genes based on cMAGMA
Genes (223): ABCC2, ACBD7, ACTB, ACTL6B, ACTN2, ADGRL1, ADIPOR2, AFG3L2, AGO1, AGO3, AKAP6, ALDH2, ALKBH1, ALKBH4, ALOX5, ANAPC15, AP1G1, ARID1A, ASAP1, ASAP3, BCL9, BMP5, BMP7, BPNT2, BRCA1, C1QTNF3, CACNG4, CANX, CBX8, CBY1, CD44, CDC14A, CDC20, CDC42EP1, CDIPT, CDK5RAP2, CELF2, CELSR1, CEND1, CHD1L, CHD7, CHRND, CLC, CLPTM1, CMKLR2, CNN2, CSTA, CTNNA2, CTSG, CTSV, CTTN, CXCL12, CYLD, CYP1A1, DAG1, DAZL, DGAT2, DHFR2, DNAJB2, DNAJC11, DNAJC6, DNLZ, DNM2, DTNBP1, DUSP12, DYRK2, EIF3L, EMG1, ERLIN1, EXOC1, EYA4, FBXW7, FCGR3B, FCN3, FGF10, FGF12, FGFR2, FYN, GABRR1, GAPDHS, GCDH, GCK, GEMIN2, GFRA2, GGPS1, GMFG, GNAS, GOSR2, GPR156, H3C14, HADHA, HBG2, HECTD3, HGF, HIPK2, HNRNPA2B1, HOXD13, HOXD9, HP, HSPA2, HTR6, IFNE, IGF1, IGFBP5, IL17F, INSR, JMJD6, KDM5A, KDM5B, KHSRP, KIF16B, KIF22, KLRD1, KRAS, LAMB2, LLGL2, LNPK, MAPK1, MFHAS1, MNAT1, MTREX, MYH7, NAGLU, NDST3, NFATC2, NGF, NISCH, NLRP12, NOS3, NR1D1, NRCAM, NRG3, NRP2, NSF, NSFL1C, OLFM2, OPN1SW, P2RX3, PAICS, PAPPA, PARP1, PAX5, PAX6, PCBD1, PDCD6, PDE6A, PDE6C, PDGFB, PDPK1, PHPT1, PICK1, PIK3CG, PKD1, PLPPR5, POLI, POLR2K, POR, PPP1R12A, PPP3CA, PRDX1, PRKAR2A, PRKCD, PRKCH, PSMA4, PTPRS, PYGB, RABGAP1, RAC2, RASAL1, RASGRP2, REST, RNF146, RNF34, RPE65, RUVBL2, RYR2, SCARB1, SEC63, SEMA4D, SGIP1, SHANK2, SHOX2, SLC12A2, SLC15A4, SLC18A3, SLC2A1, SLC9A1, SMAD3, SMAD6, SMOC2, SNAP23, SNTA1, SNX5, SORD, SOX10, SOX4, SPA17, SPAG5, SPATA20, SPTB, SPTBN1, SRPK2, SSB, STYK1, TAS2R5, TBC1D10A, TGFBR3, TNFAIP1, TOMM34, TPR, TSG101, TSPAN32, UBE2O, UBR2, UFD1, UFL1, VAPA, VPS18, VPS4A, YBX1, YY1, ZC3H13, ZFYVE27

Column: NIHMS1554664-supplement-Sup_DataSet_5.xlsx-GO_ASD-Unnamed_17
Caption: top of the list by performing an incremental enrichment analysis (Methods, see Supplementary Data 4–**5**)  Supplementary Data 5 Gene ontologies of brain disorder risk genes based on cMAGMA
Genes (210): AADAT, ABCA7, ACBD4, AGO1, AGO2, AGPAT4, AGT, AGTRAP, ALKAL2, ANXA1, APOA5, APOB, ATP2B4, ATP6V0A1, BAX, BBS4, BCL6, CACNA2D1, CAPZA1, CASR, CCL2, CCN2, CD1D, CD40, CD74, CDC14A, CHGA, CHRAC1, CHRNA4, CHRNG, CMKLR2, CNTNAP2, COBL, COL7A1, COMP, COMT, COX6A1, CREB1, CSNK2A1, CTNNA2, DERL1, DGCR8, DHFR2, DHX8, DICER1, DLG1, DLL4, DNAJB1, DNAJC5, DNM1, DNM2, DPEP3, DRD4, EFNA5, EIF3D, EMG1, EMILIN1, EPHA7, EPN1, EXOC5, FBN2, FCER1A, FCGR2B, FGF22, FOXP1, FSCN1, GAB1, GABRA2, GABRB2, GABRG3, GC, GCKR, GGA3, GLI3, GLRA3, GMNN, GOPC, GRK2, GSK3A, HIP1, HIP1R, HOXD10, HP, HR, HTR2A, HYAL2, IFNA10, IFNW1, IL1R2, IL7, IMPA2, INSRR, JMJD6, KCNA7, KCNN2, KCTD10, KDM3B, KDM5B, LGMN, LIN7B, LRP6, LRRC14, LYPLA2, MANBA, MAP3K1, MAPK1, MASTL, MB, MBD3, METTL16, METTL21A, MFHAS1, MTPAP, NCAPH2, NDC80, NDST2, NFKB1, NKD1, NPEPPS, NR5A2, NSF, NUS1, ORC1, PABPC1, PABPC4, PANX1, PAX7, PCGF3, PCSK2, PDE6A, PDE6B, PEX3, PHKB, PHPT1, PI3, PIAS1, PIAS2, PIBF1, PIN1, PINX1, PIP5K1B, PKD2, PLPPR3, POLR2A, PPARGC1A, PPARGC1B, PPP1R13L, PPP3CA, PPP5C, PRSS21, PTPN3, PTPRN, PXN, RANBP3, RARA, RBX1, RELCH, RHOA, ROCK2, RP1, RPL11, RPP30, RTEL1, SAMD4A, SCAMP1, SCFD1, SEC14L2, SF3A1, SFSWAP, SGIP1, SH3GLB1, SHMT2, SIRT4, SIX4, SLC12A3, SLC2A12, SLC39A10, SLC5A9, SLC9A1, SLF2, SOX7, SYNDIG1, SYT7, TACC3, TAS2R16, TDRD3, TEAD3, TFAP2B, TMEM170A, TNNC1, TRPC7, TSPAN2, TTK, TTLL4, TUBGCP4, TXNDC12, UNC13A, UQCRC1, USP14, USP28, VCL, VEGFA, WHAMM, WNT11, WNT2, WNT5A, YTHDC2, ZFYVE21, ZFYVE27, ZG16

Column: NIHMS1554664-supplement-Sup_DataSet_5.xlsx-GO_ASD-Unnamed_18
Caption: top of the list by performing an incremental enrichment analysis (Methods, see Supplementary Data 4–**5**)  Supplementary Data 5 Gene ontologies of brain disorder risk genes based on cMAGMA
Genes (205): ABL1, ADCY7, ADGRL1, AGO3, AGO4, ALKAL1, ANLN, APC2, APOA4, ARFIP2, ARFRP1, ARG1, ASIC2, ATL3, ATP6V1H, AVP, BACH2, BAG4, BCL6, BMP4, BRCA1, BST1, CA6, CACNA1A, CACNB2, CBX5, CCNA2, CD1A, CD79A, CDC20B, CDC42EP2, CHD1, CHRNA3, CIRBP, CLNS1A, CSPG5, CTDP1, CTSZ, DAZAP1, DDHD2, DHFR, DNAJB2, DNAJB6, DNAJC10, DNM2, DYNLL1, EIF3L, EIF4B, EIF5, EPB41L3, EPHB1, ERBB3, ERCC2, F13A1, FCAR, FCER2, FDPS, FGF10, FGF4, FIG4, FLT1, FOXP1, FPGS, FUZ, GAB1, GABRA5, GABRA6, GATA3, GFI1, GID8, GLRX3, GOPC, GPC6, GRM5, GUCA1B, GYS1, H2BC18, H3C15, HBA1, HIP1, HIP1R, HRH3, HS3ST4, HTR4, IFNA2, IFNE, IK, IL1B, INPP5E, ITGB4, KHDRBS3, KIF22, LCP2, LGMN, LY96, MAN1A1, MAP3K11, MAPK3, MAPT, MARCHF1, MEF2C, METTL16, MICALL1, MKKS, MLXIPL, MMACHC, MMP13, MTMR3, MUSK, MYOC, NECAB2, NFAM1, NMT1, NOS1, NPEPPS, NR1H3, NRG1, ODC1, OLFM2, OVOL2, P2RX7, P3H1, PABPC1, PACSIN3, PAFAH1B1, PALS2, PASK, PDCD6, PDE6B, PDIA6, PIAS1, PITX3, PLPP5, POLD2, POLR2J2, POP4, PPP2R3C, PPP4C, PPP5C, PRKACA, PSEN1, PSMA6, PTGS2, PTN, PTPRH, PTPRJ, RB1, REST, RHOA, RNF19A, RNH1, RPL5, RPP14, SEC24B, SEMA4F, SEMA5A, SENP1, SERPINB3, SH3BP1, SHANK3, SIRT1, SLC12A2, SLC17A5, SLC2A13, SLC8A1, SLC9A1, SNCA, SORBS1, SPEN, SPRY2, SRC, ST20-MTHFS, STAR, STIM1, STMN4, STRA6, SUMO1, SYNDIG1, TAB1, TACR1, TBPL1, TFG, TGFBR3, THUMPD3, TLR4, TNC, TNIP3, TRIM37, TRIM67, TRPM4, TSG101, TTC19, TUBB4A, TWIST1, UBE2K, USP6, VAMP3, VAPB, WDPCP, WDR1, XPNPEP1, ZC3H7B, ZNF207, ZNF365, ZPR1

Column: NIHMS1554664-supplement-Sup_DataSet_5.xlsx-GO_ASD-Unnamed_19
Caption: top of the list by performing an incremental enrichment analysis (Methods, see Supplementary Data 4–**5**)  Supplementary Data 5 Gene ontologies of brain disorder risk genes based on cMAGMA
Genes (201): ACTB, ACTR3B, ACVRL1, ADAM19, ADCY7, AIFM2, AIM2, AKR1A1, AKT2, AP1B1, APBA3, APOC3, ATL1, ATP2B4, BAIAP2L2, BMP5, C2CD2L, CAVIN2, CCDC88C, CCN3, CD81, CDC14B, CDK13, CER1, CHMP4B, CHRNB2, CLTC, COG4, CORO1C, CPAP, CTSG, CTSH, CTTN, CUL3, CXADR, CYP1A1, CYRIB, DAAM1, DDX20, DERA, DHX9, DICER1, DNM1, DNTT, EEF1A2, EGR2, EIF3D, ELOVL5, ENDOU, EPB41L1, EPHB1, EZH1, FCGR3A, FCN3, FERMT2, FGF1, FGF9, FGFR1, FIG4, FOXN1, FPR2, FZD5, GABARAPL2, GABRB2, GABRB3, GABRD, GPRC5A, GPX1, GSK3B, GUCA1C, H3C15, HBM, HCK, HELB, HEY2, HOMER2, HOXA3, HS6ST3, IFNA1, IFNA10, ITGAV, JAG1, KCNJ5, KDM3B, KLHL12, L3MBTL2, LAG3, LAMP1, LGALS1, LIN28A, LIN7B, LRRC14, MAD2L2, MAN2A1, MAP2K3, MAP2K4, MAPKAP1, MAPT, MMP14, MTMR4, MYH6, NCAPD2, NFE2L1, NKX2-2, NOS1, NSUN2, NUS1, OPRK1, OXT, P3H2, PABPC1, PDS5A, PFKFB4, PGGT1B, PGR, PHLDB1, PIK3R3, PIKFYVE, PLEK, PLPPR1, POLA2, POLR2B, POP5, PPEF2, PPP1R16A, PPP4R1, PROS1, PTCD1, PTGES2, PTPN3, PTPRC, PTPRU, RAB3A, RAB7A, RCAN2, RCVRN, RECQL4, REEP2, RNF7, RPH3A, RPL18A, RPL23, RPS19, RPS6KB1, S100A8, SCARB1, SCEL, SCMH1, SDC1, SDCCAG8, SELPLG, SEMA5A, SH3BP1, SHOX2, SIRT4, SLC12A1, SLC25A39, SLC2A11, SLC45A3, SLC9A1, SLIT2, SNRPA, SORBS1, SORL1, SPON2, SPTBN5, SRI, SRM, SSH1, ST20-MTHFS, STAR, STAU1, STIM1, STX1A, SUMO1, SYNJ1, SYTL1, TBXAS1, TEAD2, TFRC, TGFB1, TGM3, TGS1, THUMPD3, TICAM1, TMEM108, TMEM87A, TNFRSF9, TNR, TRIB1, TRPM4, TTLL7, USP36, VAMP3, VIL1, WDR62, WHAMM, WIPF1, WNK1, WNT8B, XBP1

Column: NIHMS1554664-supplement-Sup_DataSet_5.xlsx-GO_ASD-Unnamed_20
Caption: top of the list by performing an incremental enrichment analysis (Methods, see Supplementary Data 4–**5**)  Supplementary Data 5 Gene ontologies of brain disorder risk genes based on cMAGMA
Genes (192): ADCYAP1R1, AGBL5, AMBRA1, ANO8, ANXA1, APOB, ARAP3, ARCN1, ARPC5L, ARV1, ATP2C2, AXIN1, BAP1, BAX, BCL6, BID, CACNB3, CAPN3, CD8A, CDC14B, CELSR1, CENPF, CHD8, CHRNB4, CITED2, CLCN3, CNR1, CNTNAP1, COX15, CYP1A2, DHCR24, DHX29, DLD, DNAJA4, DTX1, DVL3, EDN1, EGF, EIF2B5, EIF4H, ELAVL1, ELOVL1, ENO1, ERCC1, ERCC3, ESRRB, FCGR2B, FERMT2, FGF20, FLT4, FNTA, FOXH1, GABRG3, GABRR1, GATA3, GLMN, GNAS, GNAT2, GOLPH3, GPATCH1, GPC1, GPR107, GSK3A, GSPT1, GUCA1C, HABP2, HAMP, HBE1, HNF4A, HOXD12, HRG, HS3ST2, HS6ST1, HYAL1, IFNA10, IFNA2, IFNA7, IGF1, IGFBPL1, IGSF9, IL17B, INPP5E, KIF14, KLHL18, KRT31, LARP4B, LDLRAP1, LEPR, LETMD1, LILRA2, LIN7B, MAEA, MAML1, MAP1LC3A, MAPK9, METAP1, MKS1, MTOR, MYH7, MYO16, MZT2B, NEDD4L, NEK4, NFAT5, NKX2-2, NLRP6, NOS3, NOTCH1, NQO2, NTRK2, NUFIP1, P2RX4, PARD6A, PCDH12, PCK1, PDCD6, PDE1B, PDGFB, PHC1, PID1, PIK3CA, PIK3R2, PIK3R3, PKD2L1, PKN3, PLCG1, PLN, POLE4, POP7, POR, PPP2R2B, PPP2R5A, PTEN, PTPRU, PUM1, PXN, RAB1A, RANBP3, RAP1GAP, RBFOX1, RHO, RIC1, RIOK3, RNF126, RNF207, RNF43, ROCK2, RPS6KB1, RUFY3, SAMD15, SCAP, SEC23A, SEC61A1, SERPINH1, SLC2A6, SLC2A8, SLIT2, SMAD3, SMO, SNAP23, SNX16, SNX33, STMN4, STX1A, STXBP2, SYT2, TARBP2, TBC1D20, TBC1D5, TEK, TERF2, TGFBR1, TGS1, THUMPD2, TMOD2, TRAIP, TREM2, TRIOBP, TRMT13, TRPM4, TTC19, TTLL8, TYMP, UNC119, USP13, USP44, VNN1, VPS18, XBP1, YBX1, YTHDC2, ZRANB3

Column: NIHMS1554664-supplement-Sup_DataSet_5.xlsx-GO_ASD-Unnamed_21
Caption: top of the list by performing an incremental enrichment analysis (Methods, see Supplementary Data 4–**5**)  Supplementary Data 5 Gene ontologies of brain disorder risk genes based on cMAGMA
Genes (188): AARS2, ABCA7, ABCB1, ABCG1, ABI1, ACSM2B, ACTB, ACTR2, ADAM33, ADCY4, ADD1, ADIPOR1, ADRA1A, AGO4, AKT1, AMBRA1, AMD1, AMER2, ANLN, AP1B1, AP3B1, APOA1, AQP9, ASAP3, ASPM, ATP6V1C2, ATXN3, CACNG1, CANX, CAPN3, CASC3, CASP8, CCR6, CD81, CDC42, CDC42EP3, CHPF, CIB2, CNN2, COA8, COQ2, COX7C, CPB2, CRIPT, CTTN, CUL1, DAB2, DHX8, DNAJC5, DNM1L, DUSP1, DUSP12, EIF5, ELAVL1, ELOB, EP300, EP400, EPB41L4B, ERAP1, ESR1, EVX2, EXOC2, FGFR2, FZD3, GABRA5, GALNT3, GATA3, GBE1, GBF1, GK5, GOPC, GRIK4, GSDME, GSTP1, HAP1, HBG1, HES1, HGF, HIF1A, HIP1R, HYAL2, IDO1, IFNA1, IFNA14, IFNA2, IFNA6, IFNG, ITGAV, KDM8, KHSRP, KL, KLHL24, LARP4B, LIPG, MAPK3, MATN1, MATR3, MBTD1, MCAM, METAP1, METTL14, MICALL2, MRE11, MYOC, MYOG, MYRF, MZT2A, NCDN, NCS1, NID1, NKAIN1, NR4A1, NRXN2, OVOL2, PAX2, PDE1B, PFKFB2, PGM3, PICK1, PIK3CA, PITPNM1, PLAU, PLEKHA1, PLPP1, PLS1, PODXL2, PPARGC1A, PPP1R3B, PPP4R2, PRKAG2, PTGER3, QSOX2, RAB1A, RAB21, RAC1, RARA, RBPJ, RHO, RNF41, ROS1, RPL18, RPP30, RTP4, RUVBL1, RYR2, SEC23A, SEC24B, SEMA3D, SEZ6L, SHOX2, SIRT1, SKP1, SLC15A2, SLC5A2, SLC8A3, SNX25, SPAST, SPTBN1, STIMATE, SYNJ1, SYNJ2, TBX20, TENT4B, THBS1, THUMPD2, TLR4, TLR9, TMEM126A, TNNI2, TOP2A, TPGS1, TRIOBP, TRMT10C, TSC1, TTBK1, TTF1, USP13, USP7, VCP, VIM, VPS54, WASL, WNT3, XAB2, YTHDC1, ZFYVE27, ZMYND8, ZNF365

Column: NIHMS1554664-supplement-Sup_DataSet_5.xlsx-GO_ASD-Unnamed_22
Caption: top of the list by performing an incremental enrichment analysis (Methods, see Supplementary Data 4–**5**)  Supplementary Data 5 Gene ontologies of brain disorder risk genes based on cMAGMA
Genes (185): AANAT, ABCA2, ABCC9, ABHD12, ABI2, ACADVL, ACVRL1, ADCY3, ALKBH4, ALOX5AP, APOB, ATL3, ATP2B4, ATP6V0A4, BAG5, BIRC3, BIRC6, BMAL1, BRCA1, CASP1, CASP8, CCDC47, CCN1, CD79A, CD8B, CDC42EP5, CHD7, CHDH, CKAP5, CLTA, CLTC, COASY, CTNNA2, CTSZ, CTTNBP2, CUL4A, DACT1, DAZL, DLG1, DNAJC5, DNM2, DOC2A, DSP, DYNLL1, EGFR, EIF3E, EIF3J, ENAH, ERAP2, EXOC8, F12, FHOD3, FLG, FOXA2, FOXN1, GABARAPL2, GABRA2, GABRA4, GABRP, GAPDH, GATA4, GBF1, GCAT, GCK, GCLM, GK2, GLRX2, GOSR2, GSK3A, GUCA1C, HBD, HCK, HENMT1, HEXB, HHEX, HIP1, HIPK2, HLTF, HMGCL, HOXD10, HYAL2, IFNA1, IFNA13, IFNA7, IFNA8, IGF1R, INHBB, INPP5A, ITGA4, JMJD6, KAT8, KCNC1, KCNH2, KCNJ2, KDR, KL, KLB, KLHL12, KLK8, KPNB1, LCT, LGMN, LILRA4, LILRB4, LRP1, LRP6, LZTS3, MACROH2A1, MAEA, MC3R, METAP2, METTL14, MMP3, MYL7, NCK2, NEURL1, NFKB1, NOD2, NOS3, NPC2, NPPC, NRG1, NRXN3, NSFL1C, NTSR1, NUFIP2, OSGEPL1, PARL, PARP3, PDCD4, PDE6G, PDGFB, PDGFRB, PDIA3, PELI1, PLCB2, PLPP3, POLK, POR, PPP2R2D, PPP3CB, PPP3R1, PSEN1, PTAR1, PTPRC, RAB23, RAC2, RBX1, REST, RHOA, RIPK2, RNASET2, RPL11, RPP25, RPP38, RUVBL2, SEC24D, SFRP1, SLC2A5, SLC45A2, SLC9B2, SNRPA, SNTA1, SNX5, SPRY1, SRF, SRPK2, SSH1, ST3GAL3, STAC3, STAMBP, STARD4, STYK1, SYT10, TACC3, TERF2, TEX14, TNNC1, TULP3, TUT4, UBA3, USHBP1, USP19, WDR82, ZDHHC8

Column: NIHMS1554664-supplement-Sup_DataSet_5.xlsx-GO_ASD-Unnamed_23
Caption: top of the list by performing an incremental enrichment analysis (Methods, see Supplementary Data 4–**5**)  Supplementary Data 5 Gene ontologies of brain disorder risk genes based on cMAGMA
Genes (179): ABCA1, ABL1, ACTN2, ADPRS, AKAP9, ALKBH3, ANXA1, AQP10, ARF1, ARG1, ARIH2, ASPH, ATG5, ATP1B3, ATXN3, AVIL, AVP, BCAT1, BCO1, BECN1, BTRC, C9, CA2, CACNG7, CAMSAP3, CAPG, CASP3, CD40, CDKN2A, CGNL1, CHSY1, CHUK, CLEC7A, CLOCK, COL5A1, COX4I1, CPS1, CTSZ, CUZD1, CYCS, DAG1, DDX18, DDX5, DDX6, DLG4, DNAJB8, DPEP2, DVL1, EFNA1, EIF3E, ESR1, FBH1, FGF9, FGFR3, FNTB, FOXC1, FOXP1, FOXRED2, FPR2, GABRA4, GABRR2, GBP5, GCK, GLI1, GNAS, GPX1, GRIA1, GRID2, GRK1, GTPBP3, GUCA1B, HBB, HDAC4, HENMT1, HMOX1, HOXD13, HTR2A, IDO1, IFNA14, IFNA17, IFNA7, IGFBP4, IHH, IL1R1, KLB, KLHL22, KLHL29, LCE2B, LFNG, LILRA2, LRP2, MCM2, MDK, MED13, MTMR2, MTREX, MVD, NCKAP1L, NEFH, NFKB1, NPRL2, NTSR1, OPRL1, OSBPL2, OVOL2, P2RX4, PABPC1, PANK1, PCGF1, PDE4B, PDLIM1, PDPK1, PI4KB, PID1, PIKFYVE, PIP, PIWIL2, PML, POLM, PPIE, PRKACB, PSMB4, PSMC4, PSME4, PTEN, PTGES3, PTGS2, PTPN18, PTPN3, RAB10, RAB21, RAB35, RARA, RHOA, RPL19, RPP14, RPS19, RRAGD, RTEL1, RYK, SAMTOR, SEC23A, SELENOS, SEMA4D, SETD1A, SF3A1, SLC22A2, SLC33A2, SLC34A1, SLC44A1, SMAD3, SNX1, SOX6, SPIN1, SRF, STAT3, STXBP6, TARBP2, TEK, TMEM115, TNFRSF1B, TNK2, TPM1, TPR, TRAM2, TRDN, TRIB2, TRPC3, TRPM7, TTLL10, TXNDC2, UBR2, VASH2, WASF2, WASL, WWTR1, XRCC3, ZAP70, ZC3H10

Column: NIHMS1554664-supplement-Sup_DataSet_5.xlsx-GO_ASD-Unnamed_24
Caption: top of the list by performing an incremental enrichment analysis (Methods, see Supplementary Data 4–**5**)  Supplementary Data 5 Gene ontologies of brain disorder risk genes based on cMAGMA
Genes (171): ABCB11, ACACB, ACTA1, ADRA1A, AKT2, ANKRD54, AOC3, APEH, APOE, ATL1, AXIN1, AZGP1, BLOC1S2, C12orf57, CBX8, CCN1, CCN3, CCNA2, CCR2, CHRNA4, CHST5, CLCN2, CLDN16, DAGLA, DAZAP1, DDX17, DHX30, DHX9, DKK1, DLG2, DNMT3B, EEF1D, EGLN1, EPHB2, ERLIN1, EXOC4, FCRL6, FERMT1, FGB, FGF10, FRS2, FST, GABRA4, GABRA5, GABRR2, GGA2, GLRX, GOLGA2, GP6, GPRC5B, GRHL2, GRIA4, GRK7, GYS2, HES1, HEY2, HOXD9, HR, HRG, HSF1, HSF2, HUS1, IBSP, IDO1, IFNA13, IFNA14, IFNA4, IL12RB2, ING4, INPP5B, INPP5K, IQGAP2, ISL1, ITCH, ITFG2, KBTBD7, KIF3B, KLHL41, LAMB2, LIPG, LTK, LYN, MAD2L1, MAN1C1, MAP4, MAPK1, MCM10, MEF2A, METAP1D, METTL2B, MGLL, MMP14, MOV10L1, NCF1, NDUFS1, NECAP2, NET1, NFKB1, PCID2, PCK1, PCSK9, PDPK1, PHF19, PIK3R1, PIK3R2, PIKFYVE, PIP5K1A, PLCD3, POLN, POP5, PPP1R3B, PPP3CB, PRKAA2, PRKN, PRPF31, PSEN1, PTK2B, PTPN21, PTPN4, RAB29, RAC1, ROBO1, RPH3A, RWDD1, RYR2, SAMTOR, SCP2D1, SEC13, SEMA5A, SGIP1, SIRT2, SIX4, SLC2A12, SLC33A1, SLC5A7, SMAD3, SNU13, SNX1, SOD1, SOS1, SPAST, SPO11, SPTLC2, STIP1, STOM, TGFBR2, TGM7, THRAP3, THUMPD3, TIA1, TICAM1, TIMP2, TLR9, TMEM97, TNFRSF21, TNNC1, TPR, TRAM1, TRPM4, TSG101, TTLL6, TUBB1, UFD1, USP33, VILL, WBP11, WDPCP, WIPF1, WNK1, WNT5B, ZC3H12A

Column: NIHMS1554664-supplement-Sup_DataSet_5.xlsx-GO_ASD-Unnamed_25
Caption: top of the list by performing an incremental enrichment analysis (Methods, see Supplementary Data 4–**5**)  Supplementary Data 5 Gene ontologies of brain disorder risk genes based on cMAGMA
Genes (168): ABCB6, ALOX12, AOC2, AP3B2, APBB1IP, ARAP3, ARL1, ARV1, ATP12A, AXIN2, BAP1, BECN1, C1R, CARNS1, CASR, CD180, CDAN1, CDC20B, CLCN3, CLNS1A, CNN2, COG6, CTSL, CUL3, DDIT4, DHODH, DROSHA, DSC2, EFNA5, EGLN1, EHD1, EIF3A, EIF3B, ELN, ELP2, ENTPD2, EPB41L3, EPM2A, ERAP2, ERBB3, ERLEC1, ERLIN1, ESR1, F11, FABP3, FGF10, FGF18, FGF22, FURIN, GAPDHS, GATA4, GNAI2, GNAT1, GOLGA2, GPR37, GRIA1, GTPBP1, HACD3, HMOX1, HOMER1, HOMER2, HOXD10, IFNA13, IFNA17, IGF1, IGFBP3, IKZF2, ITGAE, JMJD1C, JMY, KCTD13, KDM8, KIF1B, LCE3D, LDLRAP1, LMF1, MAPK6, MCM6, MEFV, METTL3, MSH6, MTCL2, MTMR3, MYBBP1A, MYOC, NEFM, NFATC4, NFKB1, NKD1, NOS3, NOTCH1, NPC1, PARD3, PARP1, PDIA2, PEPD, PFN1, PIGR, PIK3CG, PIK3R1, PIM1, PKLR, PLCG1, PLXNA4, POC1A, POLB, POU3F2, PPP2R2D, PRDM1, PREX1, PRKN, PRRT2, PSEN1, PSMG2, PTEN, PTPN18, PTPN6, PTPRJ, PYDC2, QDPR, RAB3GAP1, RAB7A, RANGAP1, RAPGEF4, RBM15, RBM22, RC3H1, RDX, REEP1, RIPK3, RNF2, SACM1L, SCN1A, SCN2A, SEC24A, SEMA5A, SIDT2, SLC25A22, SLC2A13, SLC46A2, SLIT3, SPOP, SPRY2, STAU1, STIMATE, STK11, STRN, SYNDIG1, SYNJ1, TBPL1, THBS1, TIGAR, TMED2, TOMM7, TOPORS, TP73, TPM1, TREH, TRIM32, TSEN34, TUBB4B, TUSC2, VCL, VCPKMT, VEGFA, VIRMA, WDR1, XPNPEP3

Column: NIHMS1554664-supplement-Sup_DataSet_5.xlsx-GO_ASD-Unnamed_26
Caption: top of the list by performing an incremental enrichment analysis (Methods, see Supplementary Data 4–**5**)  Supplementary Data 5 Gene ontologies of brain disorder risk genes based on cMAGMA
Genes (167): ABCB1, ACACB, ACTB, ACTN2, ACTR1B, ACVR2B, ADAM2, ADCY1, AKT2, ALKBH4, ANXA2, AP3B2, APC, APOA5, ARHGAP27, ARID4A, ARPC1B, ATG4C, AXIN2, BAIAP2L2, BCL6, BIN1, BMP7, CACNA1C, CACNG1, CAMK2A, CCL25, CDC42EP4, CDKN3, CEACAM1, CEP290, CHD5, CHIT1, CHRNB2, CHRNB4, CLTC, CPLX1, CPSF6, CRIM1, CSK, CSNK2A2, CTDNEP1, CTNND2, CTSB, CUL3, DDC, DDX20, DGKD, DGKQ, DMGDH, DPP4, DYRK2, EIF3A, ERBB3, ERMN, ERO1A, FBP1, FCN1, FGF17, FGF18, FGF2, FUT8, FZD5, GABRR2, GCK, GFUS, GNLY, GPAT4, GPATCH1, GPNMB, GRIN3B, GSK3B, HABP4, HAP1, HOOK1, IFI16, IFNA17, IFNA4, IFNA6, IGFBP1, IGFBP2, IL10, IQGAP1, IVL, KDM2A, KDM2B, KLHL7, KLRK1, LARP1, LEP, LZTS1, MAP2K4, MAPT, MET, METTL2B, MRPS10, NDST1, NDST4, NIN, NKX2-1, NKX6-2, NOD2, NRG3, NSUN2, NTF4, OBSL1, P2RX7, PALS1, PAX1, PCDH12, PDC, PHC2, PHPT1, PIN1, PLK1, PNPT1, POLG, POP7, PPARGC1A, PPID, PPP2R2C, PPP4C, PREX1, RAB10, RAB38, RAD17, RBFOX2, RERE, ROBO2, RORC, RPL24, RTN4R, RTP3, SF3B2, SLC25A18, SLC5A10, SLIT2, SMPD3, SMURF2, SNTA1, SPO11, SPTBN5, SQSTM1, SUMO1, SYNJ1, TACR1, TAOK2, THUMPD2, TIMP2, TMEM131L, TNKS, TRAPPC9, TRIB2, TRMT61A, TTLL11, TUBB4A, UBE2S, UBL5, VAV3, VCP, VDAC3, VPS18, VPS26A, VPS35, WHAMM, XRCC5, ZMYND8

Column: NIHMS1554664-supplement-Sup_DataSet_5.xlsx-GO_ASD-Unnamed_27
Caption: top of the list by performing an incremental enrichment analysis (Methods, see Supplementary Data 4–**5**)  Supplementary Data 5 Gene ontologies of brain disorder risk genes based on cMAGMA
Genes (161): AADAT, ABCC6, ACSL3, ACTA1, ADAR, ADCY6, ADNP, ADRB1, AEBP2, AP2M1, APBA2, APOA4, APOC3, APOH, ARG1, ARPC5, B4GALT1, BDNF, BECN1, BET1, C15orf62, CACNA2D1, CAPZA1, CASC3, CASR, CCDC6, CCL21, CD84, CDC25B, CDH2, CDKAL1, CEACAM1, CES1, CHRNB4, CLP1, COBL, COX5B, CRIM1, CTTN, CYGB, DDX1, DHX32, DLG1, DMGDH, DONSON, EDN1, EFEMP1, EGF, EML1, ERCC8, ERN1, ESPL1, FBL, FGF17, FGF21, FGF4, FLNC, FOXP1, FRMPD1, FXR1, GABRB3, GBE1, GOLGA2, GRID2, GRIN2D, GRIN3B, GTF2H3, HCN4, HEY1, HHEX, HIF1A, HIP1, HS6ST1, HSP90B1, IFNA4, IFNA8, IGSF21, IGSF9, IL17D, IMPA1, ITGA8, KAT2A, KDM4D, KL, KLHL31, LCMT2, LIN28A, LPO, MAPK8IP3, MCM2, MCUR1, METTL3, MMP17, MZT1, NAPB, NCALD, NF1, NKX6-1, NOVA1, NRG1, OPN4, OPRM1, OSBPL10, OXT, PANX2, PGR, PHF13, PIAS1, PIP5K1B, PMPCA, PPP1CC, PRIM2, PRSS12, PSEN1, PTK7, PTPRK, PUM2, RAB13, RAE1, RASA1, RC3H1, RINT1, RNF4, ROCK2, ROPN1, RUVBL1, SART3, SDC1, SDCBP, SEC24C, SEMA4D, SERPINA12, SHANK1, SHOX2, SIX1, SLC26A8, SLC36A3, SLC45A3, SNW1, SPDL1, SPRR3, SREBF1, SRSF9, STAT3, STX1A, SYNJ1, SYT12, TARBP2, TBC1D5, TGFB2, TIE1, TMOD2, TMOD3, TMX2, TRIB2, TRIP12, TTLL13, VAV3, VLDLR, WNT1, XAB2

Column: NIHMS1554664-supplement-Sup_DataSet_5.xlsx-GO_ASD-Unnamed_28
Caption: top of the list by performing an incremental enrichment analysis (Methods, see Supplementary Data 4–**5**)  Supplementary Data 5 Gene ontologies of brain disorder risk genes based on cMAGMA
Genes (154): ABL1, ADORA2B, ADRA1A, AMER3, AP1G1, AP2M1, APOC3, ARPC1B, ARPC2, ASPM, ATP5F1D, ATP6V0C, BAIAP2L2, BBC3, BBS4, BCL9, BMP4, CAMK2D, CAPG, CASP7, CBX8, CCR7, CDK9, CEACAM1, CHRNB4, CLTC, CNTF, COG2, COX11, CST3, CTNNA1, CTSD, CTTN, CUBN, CUL3, CUL7, CXADR, CYP1A1, CYP27B1, DDX43, DNM1, EIF2B1, EIF2S1, EIF4G1, EYA1, EYA3, FDX1, FGF19, FGF8, FGFR1, FGFR2, FSCN1, GCGR, GCM1, GMDS, GOSR2, GPX1, GRB2, GTSE1, HAAO, HCRT, HNRNPA2B1, HTR3A, IGFBP7, IL10, IQGAP2, ITGA4, ITGB1, ITGB7, KDM4E, KIF26A, KLB, KLHDC7B, KLKB1, LETMD1, LIMCH1, MCFD2, MFAP2, MTHFD1, MYD88, NCS1, NFKB1, NOTCH1, NPHP3, NSF, NSUN2, OPN5, OXT, P2RX7, P2RY12, PDCD7, PIM1, PLXNA4, POLE3, POMC, POPDC1, PPIB, PPP3R1, PRKACA, PRKAR1A, PRKN, PSEN1, PTEN, PTPN23, PTPRC, PTPRF, PXN, RAC1, RAMAC, RARG, RBBP5, RNF20, RNF207, RPL18, RPL31, RPP30, S100B, SACK1D, SCN1A, SEMG1, SHANK2, SLC12A7, SLC36A2, SLC4A8, SLC5A11, SNRNP70, SNRPA, SP100, SPINT1, SPRR2D, STAR, STARD7, STX1A, TAS2R1, TBC1D14, THBS3, TMED9, TMOD2, TNS1, TRMT10C, TRMT61A, TRPV4, TTLL3, TUBD1, TYRO3, UBQLN1, UNC13A, USP33, USP4, USP44, WHAMM, ZBTB1, ZC3H12A, ZFHX3

Column: NIHMS1554664-supplement-Sup_DataSet_5.xlsx-GO_ASD-Unnamed_29
Caption: top of the list by performing an incremental enrichment analysis (Methods, see Supplementary Data 4–**5**)  Supplementary Data 5 Gene ontologies of brain disorder risk genes based on cMAGMA
Genes (149): ABI1, AGO2, AKT1, ANK2, ANO2, ARFGEF1, ARFIP1, ARHGAP35, ARPC3, ARPC4-TTLL3, ATG14, ATP6V1D, BCCIP, BCL11B, BMP5, C2CD5, C6, CACNA1A, CBX4, CCR7, CDK5RAP2, CECR2, CHFR, CHRNA5, CLCN2, COMMD9, CRHBP, CST11, CST2, CTNNA1, CTNNB1, CTSK, CXCL12, CXCL13, CYBA, DDB1, DDX21, DHCR24, DLG1, DLL1, DNM2, DTX3L, EGLN2, ERCC2, ERN1, ESM1, EXPH5, FBXW7, FGF20, FGFR3, FHOD3, GAB1, GAS2, GCC2, GRIA1, GRIA2, GRIN2A, GRK4, GSK3B, H3-3A, HIP1R, HNRNPC, HSP90AA1, HTRA1, IFNA6, INSR, IRS1, ITCH, ITGA2, ITGB1, ITPK1, KCNQ5, KDM5B, KIF18A, KLHL12, LAG3, LCMT2, LIPA, LYG1, MAEA, MAN2C1, MCM6, MIDN, MRPL43, MTRF1L, MYL3, NAV3, NPC1, NSUN3, NT5C2, NTHL1, NUDT7, NUP62, P2RY1, PHF19, PIBF1, PLPP1, PPARGC1A, PPP1R15A, PPP2R2A, PRIMPOL, PRKAG3, PRRT2, PTPA, PTPN11, PTPRS, PUM1, RAB1A, RAB3A, RAPSN, RARG, RBBP8, RBFOX1, RBPJ, RDH16, RPL24, RPP38, RPS7, RUVBL2, S100A11, SAT2, SLC2A1, SLC2A10, SLC2A6, SLIT2, SMARCA2, SOX30, SPOPL, SPX, STARD9, SYNDIG1, SYT3, TGFB2, TGFBRAP1, TGM4, TLR4, TLR6, TNFRSF1A, TP73, TPR, TRAPPC6B, TRPC3, TYW5, UNC13A, USP1, VWF, WASL, WNT5A, ZC3HAV1

Column: NIHMS1554664-supplement-Sup_DataSet_5.xlsx-GO_ASD-Unnamed_30
Caption: top of the list by performing an incremental enrichment analysis (Methods, see Supplementary Data 4–**5**)  Supplementary Data 5 Gene ontologies of brain disorder risk genes based on cMAGMA
Genes (139): ABCG1, ACTR3, ADAM28, ADAM9, ALKBH3, ARFIP2, ARHGAP25, ATM, ATP11B, ATP1A3, ATP2B2, ATP6V0A4, BAX, BMP4, C9orf72, CACNA1A, CACNA1C, CACNB2, CACNG2, CAMSAP3, CAPRIN1, CC2D2A, CCN1, CD40, CDK5, CHRNB1, CHST9, CORO1B, CPEB4, CPLX3, CPNE3, CRYZ, CYP1A2, DDIT4, DDX1, DDX5, DNM1, DNMT3L, DSG2, EDNRB, EEF2K, EFNB3, EGFLAM, EHD1, ENTPD5, ERLEC1, EXOC6, FER, FGF10, FGF18, FGF6, FMN2, GALNT1, GEMIN2, GNGT1, GPI, GPLD1, GRB2, GRIA2, GSTP1, HEXB, HIP1, HSP90AA1, HTRA1, ICAM1, IFNA21, IFNA8, JADE1, KIF16B, KLC1, KLHL8, LAMP3, LATS1, LEP, MAP1LC3B, MAP2K1, MAP4, MMP10, MMP15, MYO9B, NDN, NSUN6, PASK, PBRM1, PCYOX1, PIWIL1, POLL, PPARGC1A, PPID, PPP3CA, PRKN, PSME4, PTEN, PTGS1, PTPRC, PTPRN, PTPRZ1, RAB21, RAB35, RAMAC, RANBP1, RBM4, REEP1, RHOA, RIPK3, RNF146, RNF168, ROMO1, RPP25, RPS15, RRP8, RTP1, SCAP, SEC24A, SENP1, SERP1, SIX4, SLC18A3, SLC2A2, SLFN11, SLIT2, SMC3, SPACA3, SRCAP, STBD1, SYT10, SYTL1, TIGAR, TMED9, TMOD3, TSC1, TWF1, TYW3, VAV3, VPS53, WNT1, WWC1, YBX1, ZBTB1

Column: NIHMS1554664-supplement-Sup_DataSet_5.xlsx-GO_ASD-Unnamed_31
Caption: top of the list by performing an incremental enrichment analysis (Methods, see Supplementary Data 4–**5**)  Supplementary Data 5 Gene ontologies of brain disorder risk genes based on cMAGMA
Genes (137): ABCA1, ABL2, ABTB1, ACTC1, ADAM8, AGO2, AGO3, ALDH18A1, ALDH6A1, ANK3, ANKRD6, APOA5, ASPHD1, ATP4A, ATR, B4GALT3, BCAR1, BCL11B, BUB3, C12orf76, CANX, CASQ1, CD209, CD40, CDC5L, CITED2, CLCC1, COL7A1, CPSF6, CYBA, DMPK, DMTN, EIF2AK3, EPB41L3, EPB42, EPS15, FCN2, FGF22, FRMD4B, GBF1, GCKR, GMFB, GNAI2, GRHPR, GSK3B, GUCA2A, HBEGF, HIF1A, HSPD1, HTN1, IGF2R, IGFBP6, IK, IL17RA, IRS2, JUNB, KAT2B, KCNJ5, KEAP1, KIF2A, KLHL3, LIMA1, MAPT, MISP, MPP3, MT3, MTF2, NAV3, NETO2, NR5A2, NRXN2, NSUN3, OAZ3, OPN1SW, PACRG, PALD1, PARD3, PCSK9, PDE4A, PDGFRA, PDIA3, PDPK1, PEMT, PFDN5, PGGHG, PIK3CG, PLEK, PLEKHG5, POLH, POLM, PPBP, PPFIA1, PPIH, PPP3CA, PSMA1, PTGES2, PTPRC, PWP1, RAD54L, RAF1, RALB, RC3H1, RCN1, RNF112, RPL5, RPS19, RPS5, SCN3B, SERPINA1, SEZ6, SGSM2, SIRT1, SIRT2, SMAD3, SNAP47, SOD1, SOX2, SPIDR, SPRY1, SPTBN1, SRC, STAT3, STBD1, SYNJ2, TAS2R60, TP73, TSEN54, TYW5, UBE2K, VASH2, VPS33A, VPS35, WAC, WFDC1, WFS1, YTHDC1, YTHDC2
